Paper: PMC12086225
Source: Rummagene, which extracts columns of genes from supplementary tables. Genes are given as human symbols even where the study used another organism, and not in the table's order.

Column: 41467_2025_59281_MOESM1_ESM.pdf-2-Gene
Genes (19): TNFRSF25 KCNE1 OLFM4 IRAK3 MMP8 RBM33 SAMSN1 CD163 ZDHHC20 IL1R2 FGD4 IL18R1 TRIB1 MMP9 SLCO4A1 ADARB1 FKBP5 SPATC1 IL1R1

Column: 41467_2025_59281_MOESM1_ESM.pdf-5-Gene; 41467_2025_59281_MOESM3_ESM.xlsx-SMA_vs_Uncomplicated_no_hx-Transcript
Genes (19): IRS2 LTF TMEM204 LCN2 TPST1 FKBP5 SPTA1 THSD4 DAAM2 ZBTB16 ARG1 PRTN3 IL1R2 MYC MMP8 PRKG1 CHN2 AZU1 OAS3

Column: 41467_2025_59281_MOESM1_ESM.pdf-8-Gene
Genes (19): ST6GALNAC3 IL1R1 PER1 OLFM4 XAF1 IL1R2 ZDHHC20 RBFOX1 PRTN3 OAS3 ISG15 DEFA1 ZBP1 MMP9 EDIL3 FKBP5 GYG1 MX1 PFKFB2

Column: 41467_2025_59281_MOESM1_ESM.pdf-13-Gene
Genes (20): CCS NME4 SLC6A19 MAP3K20 RHCE ANK1 SLC1A5 SLC2A1 UROD HMBS RHD MYO7B H1-2 MED25 ACP5 CARHSP1 FIS1 BMP2K H1-0 BSG

Column: 41467_2025_59281_MOESM1_ESM.pdf-14-Gene
Genes (20): ATP8B2 HACD4 H2BC21 PATL1 CD164 TAGAP CCDC93 PPT1 ZNF101 TMEM126B GBP3 CACYBP EDEM1 TRIM25 CNIH1 IL7R MORF4L2 TMEM123 SELENOT TMEM273

Column: 41467_2025_59281_MOESM1_ESM.pdf-18-Gene
Genes (17): GNA13 PIM1 ELANE SMARCB1 HFM1 ALDH2 SLCO5A1 JCHAIN TMED2 PDE3A SUB1 SSR3 NECTIN2 MPO TBC1D14 WDR74 CREBBP

Column: 41467_2025_59281_MOESM1_ESM.pdf-24-Gene
Genes (28): PRG4 ITIH3 TIMP1 LBP CAT LCP1 SERPINA10 CD14 SERPINA3 HSP90B1 CPN1 LILRA3 ENPP2 SERPING1 ICAM1 GC A1BG VWF ACTBL2 SERPINF1 ACTA1 FCN2 LGALS3BP LRG1 F9 ACTB VASN VCAM1

Column: 41467_2025_59281_MOESM1_ESM.pdf-25-Gene
Genes (15): APOM TTR HRG THBS1 C3 PF4 C1QB CFP SHBG GSN PPBP MBL2 SERPIND1 PLG LUM

Column: 41467_2025_59281_MOESM1_ESM.pdf-34-Gene
Genes (18): OLFM4 TRIB1 CD163 SPATC1 MMP8 ETS2 FKBP5 SOCS3 DAAM2 S100A12 SAMSN1 IL10 KCNE1 PFKFB3 IL1R2 BMX MCEMP1 TRABD2A

Column: 41467_2025_59281_MOESM1_ESM.pdf-35-Gene
Genes (20): OAS3 ZDHHC19 OLFM4 MPO IFI44L IL1R2 MMP9 IFIT3 ARG1 PRTN3 MMP8 EDIL3 CD163 RBFOX1 XAF1 CTSG IFIT1 ISG15 BPI ELANE

Column: 41467_2025_59281_MOESM1_ESM.pdf-37-Gene
Genes (19): IL18R1 OLFM4 MMP8 RBM33 MMP9 ADARB1 KMT2D CD163 LTF ZDHHC20 RORC DAAM2 IL1R1 IL1R2 KCNE1 FKBP5 PPM1F SPATC1 IRAK3

Column: 41467_2025_59281_MOESM1_ESM.pdf-38-Gene
Genes (9): DEFA1 DAAM2 THSD4 LCN2 SLC6A19 ELANE TUBB2A LTF ARG1

Column: 41467_2025_59281_MOESM1_ESM.pdf-39-Gene
Genes (20): ATP8B4 ARID5B RBFOX1 RPL21 PRKG1 DPP10 ELANE XAF1 STAP1 OAS3 C4B FKBP5 HSPA1A OLFM4 ISG15 KMT2D PRTN3 OAS1 LY6E FRMPD3

Column: 41467_2025_59281_MOESM1_ESM.pdf-41-Gene
Genes (19): DEFA4 IFI44L LTF EFTUD2 HMGB2 ELANE MPO ZDHHC19 MMP9 SLC2A5 OLFM4 APOL6 ANP32E OAS3 IL1R2 BPI GOLPH3 ISG15 IFIT1

Column: 41467_2025_59281_MOESM3_ESM.xlsx-CM_vs_Uncomplicated_no_hx-Transcript
Genes (387): APOL3 RAB27A IL1RAP HLA-DQA1 CLC PLXDC2 GRN TOP3B PHTF1 ILF3 MAPRE1 CD6 PKM TDRD9 RORC DDX21 FAM78A RAB40C RNF126 PRF1 ADGRG5 URI1 TBCC ARG1 IL18RAP SERPINB1 UBASH3A CACYBP CLEC5A LENG8 EEF1D SPATC1 RNASE2 BAZ1A SH3YL1 PTPN22 SULF2 OSCAR EIF2S2 LMNB1 HAVCR2 CTBP1 IRAK3 MMP9 MCEMP1 HVCN1 NUP210 CTSL CD63 HLX CD79B SHOC2 PHC3 DNAJC1 ARMC8 ZNF587 LOXHD1 LTB SLC26A8 HSPB1 TBX21 SPTLC2 MYO1D ST6GALNAC3 FBXL12 SMARCD3 HMBOX1 ACTR3 ETS2 STK11 GNAI3 GRAP CBX7 METTL9 SAMSN1 GIMAP2 DISC1 TBC1D8 MTMR3 ANXA1 MAPK14 SRRM2 CIZ1 CREM TM9SF2 MAL PHC2 TMT1B PLEKHG3 ATP11B MIB1 RALGAPA2 RPL13A FBRS CTC1 PARP12 LY96 RGL4 ERI1 PSMD1 CLEC2D TRMT1 QPCT EMC2 ZNF337 IRS2 TTYH2 PGK1 CXCR4 CD163 RAP1A GAS7 CHMP7 REPS2 MGAM2 BTN3A1 DUSP1 SDCBP MEPCE CA4 ENO1 KIF1B NISCH AGFG1 RBM33 YWHAH CYP1B1 FGD4 PPARG RPS23 TNFAIP3 PIGL C11orf21 TMEM268 PRICKLE3 CR1 FCGR2B AXIN1 PPM1F TCF7 ZNF142 RPL4 WDFY3 RBM3 CLU CAP1 OLAH PIAS1 ADARB1 PFKFB2 PYGL SIPA1L2 CX3CR1 MTERF4 LFNG ADGRG1 TESPA1 CD52 IDI1 BRD2 ACSL4 PADI4 HGF ADGRG3 SOCS1 ADCY3 CUL3 PCMT1 HLA-DQB1 CDADC1 SIN3B TRIB1 HUWE1 DAAM2 DHRS9 ELF1 ITGAM DOCK4 HK3 PRKAR2B OLFM4 TRABD2A ANKS1A HNRNPM C15orf40 PCNX1 RAB31 C1orf174 CD151 HSPA1B ESF1 KMT2D MPRIP CD22 POLL C3AR1 SLA LDHA UPP1 G0S2 IL18R1 SLC39A8 CPD MAT2A DGKQ AK6 TRAF1 SYTL3 LMTK2 PLIN2 VAMP1 STOM LIMD2 CEP250 MGAM TUBGCP6 FNDC3B CBX8 IL1R1 RABL2A FNBP4 HLA-DRB5 GSR FMNL3 CIITA TNRC6C FPR2 FRMPD3 CTSG ITPKC CLEC4D TPR AGPS EVL PTBP2 LYPD2 CD5 CENPB HDAC4 FKBP4 FCER2 NLRC4 TELO2 TPP1 TSHZ3 PLBD1 TMED1 PER1 MPEG1 SETD1B ARB2A RBM47 PTPN12 COPA ATP6V1C1 IER3 HRH2 MXD4 SMAP2 SAP30BP HIP1 MMP17 LST1 TNFRSF25 KPNA2 LDLRAP1 BCL2A1 FCRL6 MMP8 RTF2 PLCB2 LCN2 PELI1 NFKBIA RBM28 ACOX3 SLC2A3 GABBR1 ASPH EEF1A1 GNAQ HOMEZ CXCR3 CKAP4 ATP6AP2 VNN1 FBRSL1 PPP4R3A MED24 PRDM1 HLA-F FBXL13 INTS15 CLTC SH3GLB1 TLR2 TCL1A PSTPIP2 UBXN11 SOD1 DIAPH2 TNK2 DDAH2 GNA13 GYG1 CCT8 TESK2 DDX17 RNF144B SSBP4 PLEKHO1 FOSL2 TYSND1 BCL9L KBTBD7 FKBP5 CD59 OTUD3 CCT4 ADAMTS2 CHSY1 PPP4R2 ALDH1A2 QSOX1 CD14 LAMP2 PAM CLEC4E PGD KCNE1 CSGALNACT2 KLHL2 MFAP1 RGS10 CDC25B ZDHHC20 MCTP1 CLEC7A NCR1 UGCG LTF FURIN CCPG1 ITFG2 BCL7A GCLM TBC1D17 TXN DDIT4 PPP1R9B NLRP1 MATR3 SRCAP CIRBP SLC22A15 HLA-DMB LLGL2 PNPLA8 MYO18A TERF2IP LRRFIP2 EIF4G3 B4GALT5 LAT CTSA PPCS GPR160 CTLA4 MCTP2 TPI1 PRKG1 ANP32B FAAP100 PAXX GSE1 ROCK1 ANXA3 DPEP2 IL1R2 SLCO4A1 GRB10 KXD1 CALM1 BMX ACSL1 RAB7A ALOX5AP

Column: 41467_2025_59281_MOESM3_ESM.xlsx-Conc_vs_Uncomplicated_no_hx-Transcripts
Genes (64): XAF1 MX1 UPB1 CCPG1 ADGRL3 FCGR2B MFNG ELANE WDFY3 KMT2D IL1R2 ISG15 MMP9 UGCG MMP8 HAPLN3 ST6GALNAC3 EDIL3 RGL4 TNFRSF25 ADGRG1 ATP8B4 VNN1 AGFG1 ZDHHC20 ARG1 RORC IRAK3 GYG1 ZDHHC19 CD163 LGALS9 LGALS2 AGAP1 RASSF1 MGAM SAMSN1 IL1R1 ALDH1A2 AZU1 TBX21 DNAJB1 OLFM4 IRF5 PRTN3 TAGLN IFI6 PFKFB2 OAS1 C4B PER1 ZBP1 LLGL2 LSM7 ZBTB16 LDHA LCN2 ITGA2B DEFA1 OAS3 RBFOX1 TRIM56 AGBL4 FKBP5

Column: 41467_2025_59281_MOESM3_ESM.xlsx-CM_vs_Uncomplicated_w_hx-Transcript
Genes (69): IL10 ADARB1 S100A12 CD163 MCEMP1 VNN1 MMP9 PGD SERPINB1 LDHA MME SH3BP5 TGFBI HK3 BAZ1A SLC2A4RG CLEC5A GPR84 CKAP4 CA4 LCN2 CYP1B1 BCL9L GRB10 PFKFB3 CYSTM1 IDI1 IRAK3 RGL4 KCNE1 SOCS3 ALOX5AP ACSL1 ADCY3 GAS7 SPATC1 MMP8 TNFRSF25 CDKN1C TRIB1 BCL11B ETS2 HVCN1 PFKFB2 RORC TRABD2A SLC2A3 MAL FKBP5 DAAM2 CSGALNACT2 AGFG1 CLC TNFAIP3 LAT BMX OLFM4 C3AR1 ARG1 DGKG TLR2 LTF HGF SAMSN1 CCRL2 IL18R1 IL18RAP CASS4 IL1R2

Column: 41467_2025_59281_MOESM3_ESM.xlsx-Conc_vs_Uncomplicated_w_hx-Transcript
Genes (65): IFI44L OLFM4 MYL4 IRAK3 IRF7 BLVRB MMP8 ITGA2B RILP GPR146 GFUS FKBP5 GAS7 LTF HAGH LCN2 UBXN6 HBM ARG1 ENO1 MMP9 IL1R1 TUBB2A DDIT4 LGALS9 ELANE MCEMP1 IFIT3 CDC34 EMC3 MPO HELZ2 APOL6 PRTN3 IL1R2 SERPING1 CTSG IFIT2 BPI OAS3 LDHA EDIL3 RSAD2 RBFOX1 DEFA4 LY6E ZDHHC19 MT2A TBC1D14 RGS10 LGALS3 ZBP1 CD163 XAF1 STAT2 HSH2D ISG15 IFIT1 VNN1 FGFR1OP2 MX1 IFI6 ALPL OAS1 PLBD1

Column: 41467_2025_59281_MOESM4_ESM.xlsx-CM_vs_SMA-Transcript
Genes (160): HBM TMCC2 MPP1 GSPT1 GPBP1 SLC6A19 EDEM1 HLA-DRB1 UNC45A TAGAP EIF2AK1 ASCC2 ZER1 RUNDC3A KLF1 FECH RANBP10 CDC34 PNP CD164 UBE2O TRIM58 HSPH1 XPO7 ATP8B2 HBQ1 AHSP FAXDC2 UBB GBP3 VPS28 PSMF1 PIGL GPX1 ATG14 TERF2IP PHACTR1 CAMK1D ZNF101 SPSB3 PATL1 RNF187 RBM38 PPT1 H1-0 CACYBP TSPAN5 EMC3 GPX4 RAD23A ARID1B HBD SMIM1 TMEM273 SELENOW LRRC8A MPO TRAK2 GMPR ITGA2B PA2G4 H1-2 CCDC93 BMP2K RHD SMOX SUPT5H ATP5F1B ATP5F1D MAP3K20 MSL1 IGF2BP2 BCL7A CNIH1 SLC1A5 POLL CCS CARHSP1 GET3 MXD4 BAG1 UBXN11 NME4 AKAP8L ELOF1 TBCD TMEM123 HK1 SELENBP1 ANP32B BPGM SLC2A1 KRT1 UCP2 ANK1 PITHD1 AFF3 INO80B CNPPD1 TPGS2 EPB42 TESC FIS1 SPCS3 SLC4A1 PNPLA2 TRIM25 MORF4L2 RAP1GAP FCER2 UBAC1 SIAH2 USP47 RHCE NPRL3 SPTB MED25 SELENOT GFUS STAP1 PTGR3 POLR1D JAZF1 CIZ1 UROD CA1 TMED2 OSBPL5 ASMTL FKBP8 CHN2 TMEM63B STX5 BSG OSBP2 HACD4 TMEM126B IL7R BLVRB ACP5 EPN1 LYL1 NUCLEOLIN PIGQ FZR1 SEC62 BCL11A CITED2 WDR81 STK11 NFIX H2BC21 WBP2 H2AJ HPS1 FOXO3 MYO7B HMBS SLC14A1 SEC14L1

Column: 41467_2025_59281_MOESM5_ESM.xlsx-Proteomics_CM_vs_Uncompl-Protein; 41467_2025_59281_MOESM8_ESM.xlsx-Figure_5-A
Genes (165): THBS1 TGFBI CFHR2 CFH TIMP1 F2 PZP SERPINA3 ICAM1 LCAT HCN3 PLG SERPING1 APOC3 GC C9 C8B FCGBP TTR CFB F10 SAA1 AZGP1 HSP90B1 F5 AGT B2M ITIH3 CPN1 CDH5 APOC2 A1BG FGG C4BPA SERPINC1 VTN TTN VWF C6 SELL C8A C1QA APOL1 F9 A2M PROS1 C5 ACTA1 PRDX2 APOD PF4 GGH ITIH1 CLU TNXB HPR ORM2 AHSG AFM SAA4 ENPP2 QSOX1 ALB GPX3 APOB VCAM1 C7 LDHB CFI SHBG FBLN1 C4A MASP1 F13B ITIH4 PGLYRP2 APOA2 C1RL HBD CLEC3B APOM IGFBP3 VASN APOA1 CD5L COMP FGA C4BPB APOE CRP HP APCS APOF HBB LBP HABP2 C8G SERPIND1 C1QB PRG4 FCN2 CP CPN2 EFEMP1 F12 MBL2 GPLD1 PIGR HGFAC CPB2 LILRA3 HPX FCN3 SERPINA6 AMBP CAT C2 PON1 FN1 KNG1 SERPINF2 KLKB1 FETUB PPBP FGB SAA2 BCHE HBA2 LCP1 LUM GSN ACTBL2 PLTP C3 JCHAIN IGFALS LRG1 C1S ORM1 C1QC ECM1 ACTB ALDOA APOH HRG SLC6A2 LGALS3BP RBP4 TF ITIH2 SERPINA1 SERPINA10 APOA4 ATRN CFHR1 C1R CST3 CFP APOC1 CD14 HBG1 CD163 ECPAS BTD SERPINF1
